Paper: PMC13594877
Source: Rummagene, which extracts columns of genes from supplementary tables. Genes are given as human symbols even where the study used another organism, and not in the table's order.

Column: mmc1.pdf-2-Primer_Name; mmc4.pdf-38-Primer_Name
Genes (16): HNRNPU, KRR1, SRSF3, ALYREF, DDX42, RAD51, TUBB, ZRSR2, ATM, PRKDC, DDX27, SRSF6, TP53BP1, WDR33, PPIE, DDX5
